Paper: PMC13796059
Gene lists read by software from the paper's tables and supplementary files (Rummagene). Names were converted to human gene symbols, whatever the organism studied; row order is not kept.

Column: 41598_2026_63815_MOESM1_ESM.xlsx-Table_S6-Unnamed_2
Genes (14): SLPI FGF2 IL4 CXCL10 IL5 IL2 CCL2 IL10 IL6 CCL5 IL7 VEGFA IL3 CRP
